Paper: PMC4121704
Gene lists read by software from the paper's tables and supplementary files (Rummagene). Names were converted to human gene symbols, whatever the organism studied; row order is not kept.

Column: pjms-30-814.pdf-1-Antimicrobial
Genes (12): DCLK3, ADK, ATM, CPO, FOS, ELP1, CYP27A1, ART4, TOB1, PHF20, COX5A, KITLG
